Paper: PMC4451268
Source: Rummagene, which extracts columns of genes from supplementary tables. Genes are given as human symbols even where the study used another organism, and not in the table's order.

Column: emi201530a.pdf-6-Unnamed_0
Genes (5): HLA-DPB1 IFNL3 IL10 IL20 NFKBIA
